Source: Rummagene, which extracts columns of genes from supplementary tables. Genes are given as human symbols even where the study used another organism, and not in the table's order.

Genes (5): CDKN2B, CDK6, LRRCC1, KAT2B, CCNE1
Column: 10549_2015_Article_3281.nxml--Upregulation
Caption: minimize the possibility for false positive results. For the remaining 20,778 probes, MCF7SC29 and MCF7SC**3**  DC-SCRIPT mediated difference in cell cycle related genes expression in MCF7GeneMAPK13CYP26B1GSPT1SEPT5CENPEPRR5NEK2CCNB2CDC14ANEDD9CENPATPD52L1GTSE1CDCA8DBF4BCDC25CBUB1

Genes (17): CDC14A, CENPE, GTSE1, PRR5, CCNB2, DBF4B, SEPTIN5, BUB1, NEK2, CDCA8, GSPT1, NEDD9, TPD52L1, CENPA, CDC25C, CYP26B1, MAPK13
Column: 10549_2015_Article_3281.nxml--Unnamed_3

Paper: PMC4326655
